Gene lists read by software from the paper's tables and supplementary files (Rummagene). Names were converted to human gene symbols, whatever the organism studied; row order is not kept.

Genes (5): CDH1, CDH2, SNAI1, ZEB1, ZEB2
Column: 41598_2022_Article_22235.nxml--Species
Caption: The primers used for PCR amplification of target genes are listed in Table **1**  Primer sequences for qPCRHomo sapiens sapiensCDH1CDH2ZEB1ZEB2SNAILmiR200cOCT3/4Mus musculus

Paper: PMC9588059
